Paper: PMC6617192
Gene lists read by software from the paper's tables and supplementary files (Rummagene). Names were converted to human gene symbols, whatever the organism studied; row order is not kept.

Column: animals-09-00309.nxml--Gene_Name
Caption: these, 10 proteins were up-regulated, and 16 were down-regulated in CMMTs as enlisted in **Table 2**  Differentially expressed proteins were identified by matrix assisted laser desorption ionization-time of flight mass spectrometry (MALDI-TOF-TOFMS) in mammary tissues with clinical mastitis (CMMTs) as compared with healthy mammary tissues (HMTs)LTFLMNATFANXA2KRT10STIP1ACTBCATH1PEBP1PTMAAPOA4FTH1ALBBLGGSNTAGLNSRIFGBSOD1SOD2RPSAPURAMRCL3HSPB1ERP29IDH1
Genes (23): TAGLN, PURA, APOA4, LTF, SOD2, ANXA2, LMNA, PTMA, ACTB, SRI, HSPB1, RPSA, ALB, FTH1, SOD1, TF, GSN, STIP1, ERP29, FGB, IDH1, PEBP1, KRT10
